Paper: PMC11416227
Source: Rummagene, which extracts columns of genes from supplementary tables. Genes are given as human symbols even where the study used another organism, and not in the table's order.

Column: mmc1.docx-1-Antigen
Genes (10): IL2, CD8A, CD19, ICOS, CXCR5, CD27, CD38, CTLA4, CD4, CD69
